Paper: PMC9791176
Gene lists read by software from the paper's tables and supplementary files (Rummagene). Names were converted to human gene symbols, whatever the organism studied; row order is not kept.

Column: mmc8.docx-0-Gene_name
Caption: Table S1. Primers for qRT-PCR
Genes (14): ACOX1, ATG5, CREB1, DHFR, DNMT1, ELOVL6, FABP1, FAS, GCK, LAMP2, MTHFD2, MTHFR, SCD, SLC46A1
